Paper: PMC10363146 (part 4 of 27)
Source: Rummagene, which extracts columns of genes from supplementary tables. Genes are given as human symbols even where the study used another organism, and not in the table's order.

Column: 41598_2023_38681_MOESM1_ESM.pdf-336-SFRP4
Caption: statistically significant increase of Myc in normal compared to tumour tissue (Supplementary file, Fig. **S1**)  Supplementary Information
Genes (26): ACTA2 ARVCF CCKBR CCL23 CD151 COL6A3 CRISPLD1 CTTNBP2NL DOK3 FAIM2 FBXL12 FXYD5 HABP2 LILRA4 MED26 PCDHGB7 PIP4K2A RAB32 RGL4 RRS1 SHF SOD2 STAT4 TLR9 UBASH3A VASP

Column: 41598_2023_38681_MOESM1_ESM.pdf-336-ZCCHC5
Caption: statistically significant increase of Myc in normal compared to tumour tissue (Supplementary file, Fig. **S1**)  Supplementary Information
Genes (27): ASB2 CD2 CDH23 CHST7 DNM1 IGDCC4 ITGA3 ITGB8 KLHDC7B LTA MYO9B NNMT PLCH1 PRR16 PRRX2 RD3 ROM1 SLAMF8 SLC1A4 STK10 STXBP1 TCEAL7 TMEM131L TMEM196 TNFSF18 ZBP1 ZSCAN9

Column: 41598_2023_38681_MOESM1_ESM.pdf-336-SPI1
Caption: statistically significant increase of Myc in normal compared to tumour tissue (Supplementary file, Fig. **S1**)  Supplementary Information
Genes (25): BBC3 BTLA CACNA1C CD1E CHSY3 CLEC12A FAS FCHO1 FCRL2 GNA15 GPR84 HUS1B KIF21B LAMP5 MSC MSRB3 MYH9 MYO1F NCF4 NRP2 RAB33A RBM46 SAMHD1 SEL1L3 SLC24A3

Column: 41598_2023_38681_MOESM1_ESM.pdf-337-MMP17
Caption: statistically significant increase of Myc in normal compared to tumour tissue (Supplementary file, Fig. **S1**)  Supplementary Information
Genes (27): APOBEC3C AREG ARID5A CDC42EP4 CSGALNACT2 DUSP1 EPHA2 FRMD8 FXYD1 GAPT HDC HLA-DPB1 IER3 IL17B ITPRIP JUNB KRT75 LMNA NFIL3 NOLC1 PRXL2C PSG1 RALGDS RASSF1 SERPINB8 SPARCL1 TLNRD1

Column: 41598_2023_38681_MOESM1_ESM.pdf-337-STIM1
Caption: statistically significant increase of Myc in normal compared to tumour tissue (Supplementary file, Fig. **S1**)  Supplementary Information
Genes (26): ADAMTS12 APOLD1 BCL9L C5AR1 CHIC2 DACT3 DCUN1D3 DUSP14 EIF4A1 F2RL3 FGD2 FOSB HES1 ICAM1 IL12RB1 ISG20L2 KCNA3 KDM6B KLF6 LY96 MAT2A PHF13 PRKD2 RARA SIAH1 SOX9

Column: 41598_2023_38681_MOESM1_ESM.pdf-337-SYNPO2
Caption: statistically significant increase of Myc in normal compared to tumour tissue (Supplementary file, Fig. **S1**)  Supplementary Information
Genes (27): ARHGAP17 ATF3 B3GNT5 C11orf87 CD86 DCP1A DEGS1 DNAJB5 FERMT2 GJA1 GNL2 KLF10 KLF4 LIF MAFF MAPK7 MEX3D PNP SGCE SNAI1 SPRY4 TMEM217 TMSB10 TPRG1 TUBB6 URB2 ZFP36

Column: 41598_2023_38681_MOESM1_ESM.pdf-337-SIGLECP3
Caption: statistically significant increase of Myc in normal compared to tumour tissue (Supplementary file, Fig. **S1**)  Supplementary Information
Genes (26): AMMECR1L CDC42SE1 DDX5 DLC1 DUSP5 GPR4 GZMM HIVEP1 JDP2 KCTD11 MAP1S MAP2K3 MATN3 MCL1 MIDN NFKBIA PTCRA PWP2 RNF122 SCAF4 SEMA4C SH2D1A SIGLEC1 TAF5L VSTM2L WDR43

Column: 41598_2023_38681_MOESM1_ESM.pdf-337-MAP3K6
Caption: statistically significant increase of Myc in normal compared to tumour tissue (Supplementary file, Fig. **S1**)  Supplementary Information
Genes (25): BAZ1A BMP1 CCDC184 FGF13 GTPBP2 IL33R KLF16 LRRC8A LTBP4 LY86 NAB2 NFKB2 OLFM4 PER1 PHLDA1 PHLDA2 PLEKHG2 PLK3 PXDC1 RIOK1 SERTAD1 SIX3 SLC25A32 SPATA2L TPSAB1

Column: 41598_2023_38681_MOESM1_ESM.pdf-337-FKBP11
Caption: statistically significant increase of Myc in normal compared to tumour tissue (Supplementary file, Fig. **S1**)  Supplementary Information
Genes (25): ADAM33 ADAMTS4 ARF6 CCDC9 CCL2 CDC42EP1 CLCF1 CX3CL1 FOSL1 FOXG1 HS3ST1 ITPKC JOSD1 LATS2 NFKBID PRND RELB SLFN11 SPRY2 SRSF7 TAL1 THBD TRIB1 ZBTB21 ZYX

Column: 41598_2023_38681_MOESM1_ESM.pdf-337-CD4
Caption: statistically significant increase of Myc in normal compared to tumour tissue (Supplementary file, Fig. **S1**)  Supplementary Information
Genes (26): A2M ADARB1 CST7 CXCL2 EIF2S1 FLRT2 GTPBP4 HBEGF IPO4 ITGA5 JMJD6 LGALS9 LST1 MAFK NFATC1 NOCT PDGFB PPP1R15B RND3 SFPQ STAT3 TEAD3 THBS1 TNFRSF10A TSC22D2 XIRP1

Column: 41598_2023_38681_MOESM1_ESM.pdf-337-PACS1
Caption: statistically significant increase of Myc in normal compared to tumour tissue (Supplementary file, Fig. **S1**)  Supplementary Information
Genes (27): BASP1 BMP2 CDKN1A CFB CHD1 CSRNP1 CYTH2 DUSP6 EML3 ETS1 FDCSP FLI1 GAB2 KBTBD2 LRRC42 LYAR MEGF6 NDEL1 RCSD1 RFX2 RIPK1 SIK1 SOX7 TICAM1 TNFAIP1 WTAP YRDC

Column: 41598_2023_38681_MOESM1_ESM.pdf-337-INPP5D
Caption: statistically significant increase of Myc in normal compared to tumour tissue (Supplementary file, Fig. **S1**)  Supplementary Information
Genes (26): AMOTL1 BHLHE40 CCN1 CCN5 CHSY1 DDX21 DDX3X ERF FOSL2 GPR3 HAS1 JPH3 JUN LPGAT1 MAP3K14 MB21D2 MYADM NFE2L2 POLR3D RHOA RHOB RRP12 SPRY1 TIPE2 TNFRSF1A ZNF830

Column: 41598_2023_38681_MOESM1_ESM.pdf-337-WISP1
Caption: statistically significant increase of Myc in normal compared to tumour tissue (Supplementary file, Fig. **S1**)  Supplementary Information
Genes (26): ADAMTS1 ADAMTS9 ADCY2 AEN BCL3 BRD1 CARMIL2 CD48 CD52 CRLF3 ETS2 GEM GRM7 IRAK2 NLRP12 PFKFB3 PHC2 PIM1 PNRC1 PPP1R15A PPRC1 RAB20 RCE1 RELA SF1 STK40

Column: 41598_2023_38681_MOESM1_ESM.pdf-337-CRTAM
Caption: statistically significant increase of Myc in normal compared to tumour tissue (Supplementary file, Fig. **S1**)  Supplementary Information
Genes (24): BYSL CCNL1 CSMD2 CSNK1E CYTH4 EBF2 GIMAP5 HIVEP2 ITGBL1 NFKB1 NIP7 PAQR4 RBMS1 ROR1 RRAD SERPINE1 SERTAD3 SLC2A14 SLC2A3 SOCS3 SRF TNFAIP3 TNFRSF10B ZC3H12A

Column: 41598_2023_38681_MOESM1_ESM.pdf-338-Unnamed_0
Caption: statistically significant increase of Myc in normal compared to tumour tissue (Supplementary file, Fig. **S1**)  Supplementary Information
Genes (14): BHLHE40 CDC42SE1 FOSL1 HIVEP2 ISG20L2 MAP2K3 MSANTD3 NR4A3 PFKFB3 PPRC1 RND3 SPEN STC1 TNFRSF10B

Column: 41598_2023_38681_MOESM1_ESM.pdf-338-TRA2B
Caption: statistically significant increase of Myc in normal compared to tumour tissue (Supplementary file, Fig. **S1**)  Supplementary Information
Genes (25): CCL2 CYTH2 EGR3 ETS1 FOS FOSL2 INTS6 IPO4 KBTBD2 KCNE4 LRCH1 NUP153 NUP98 PELI1 PIP5K1A RELA SLC25A32 SOX7 SPATA2L STAT3 TICAM1 TLNRD1 TNFRSF1A USP42 ZFP36L1

Column: 41598_2023_38681_MOESM1_ESM.pdf-338-ZBED4
Caption: statistically significant increase of Myc in normal compared to tumour tissue (Supplementary file, Fig. **S1**)  Supplementary Information
Genes (25): ADM AKIRIN1 AOC2 ARC BCL6B BRD1 BYSL CSGALNACT2 DMWD DNAJB5 INKA2 JOSD1 KLF10 KLF6 NDEL1 NFKBID NUAK2 PPP1R15B RELB SPEN SRSF7 TAF5L TGIF2 YRDC ZBTB21

Column: 41598_2023_38681_MOESM1_ESM.pdf-338-STC1
Caption: statistically significant increase of Myc in normal compared to tumour tissue (Supplementary file, Fig. **S1**)  Supplementary Information
Genes (25): AGO2 ATF3 CDC42EP1 DDX5 DUSP1 F2RL3 GPR4 JDP2 JUN JUNB LONRF3 MAK16 PELI1 POLR1C PRKD2 PTBP1 RAB20 SERPINE1 SFPQ SLC2A3 SOX21 SRSF2 SRSF3 THBS1 ZYX

Column: 41598_2023_38681_MOESM1_ESM.pdf-338-NR4A1
Caption: statistically significant increase of Myc in normal compared to tumour tissue (Supplementary file, Fig. **S1**)  Supplementary Information
Genes (27): ARC BCL3 BMP2 DNAJA1 ELL ELOA FOXC2 GADD45B HNRNPU ITPKC ITPRIP JMJD6 LYAR MEX3D MIDN NCBP3 PIM1 PRMT2IP PRPF4 RFX2 RIPK1 SF1 SNAI1 SOCS3 TNFRSF10D TSC22D2 ZNF830

Column: 41598_2023_38681_MOESM1_ESM.pdf-338-IDI2
Caption: statistically significant increase of Myc in normal compared to tumour tissue (Supplementary file, Fig. **S1**)  Supplementary Information
Genes (26): AEN AGO2 C5AR1 CLCF1 ETF1 FAM43A GTPBP4 IER3 KDM6B KLF4 MAFG NCBP3 NFE2L2 NOCT NOLC1 PLK3 RCE1 RRP12 SEMA4C SPRY1 SPRY4 STK40 TAF13 USP42 WTAP ZBTB7B

Column: 41598_2023_38681_MOESM1_ESM.pdf-338-NR4A3
Caption: statistically significant increase of Myc in normal compared to tumour tissue (Supplementary file, Fig. **S1**)  Supplementary Information
Genes (23): ADAMTS9 CXCL2 DDX3X DUSP14 DUSP6 ETF1 GFOD2 GPR135 ICAM1 IRAK2 LMNA LMTK1 LRCH1 MAT2A NUAK2 PNP POLR1C PRPF4 SERPINB8 TAL1 TRIM40 URB2 ZFP36

Column: 41598_2023_38681_MOESM1_ESM.pdf-338-AATK
Caption: statistically significant increase of Myc in normal compared to tumour tissue (Supplementary file, Fig. **S1**)  Supplementary Information
Genes (25): ADAMTS1 AMMECR1L BCL9L DLC1 EGR3 FERMT2 FHIP1B GEM HNRNPU INTS6 MAK16 NFKB1 NOP16 PHC2 PPP1R15A RGS2 SERTAD3 SIK1 SLC2A14 SRF TFRC TGIF2 TNFAIP3 WDR43 ZBED4

Column: 41598_2023_38681_MOESM1_ESM.pdf-338-ING1
Caption: statistically significant increase of Myc in normal compared to tumour tissue (Supplementary file, Fig. **S1**)  Supplementary Information
Genes (24): ARID5A ATXN7L3 CSRNP1 DCUN1D3 EIF2S1 EMP1 FAM107A FOSB FOXC2 GNL2 HBEGF ING1 LATS2 MAFF MCL1 NFKBIA NOP16 NUP98 PIP5K1A PWP2 SAFB SERTAD1 SRSF2 TNFRSF10D

Column: 41598_2023_38681_MOESM1_ESM.pdf-338-EIF4A3
Caption: statistically significant increase of Myc in normal compared to tumour tissue (Supplementary file, Fig. **S1**)  Supplementary Information
Genes (25): ADAMTS4 AOC2 BCL6B CCNL1 CSNK1E DNAJA1 ELL EPHA2 ETS2 GTPBP2 IL33R KCTD11 KLHL40 MAP3K14 MSANTD3 NIP7 NUCLEOLIN NUP153 ODF2 PHF13 RALGDS RHOB RNF122 TRIM40 TUBB6

Column: 41598_2023_38681_MOESM1_ESM.pdf-338-ODF2
Caption: statistically significant increase of Myc in normal compared to tumour tissue (Supplementary file, Fig. **S1**)  Supplementary Information
Genes (23): BAZ1A CCDC184 CHSY1 DDX21 DMWD EIF4A1 FRMD8 GADD45B HIVEP1 KCNE4 KLHL40 MAFG MYADM NFIL3 PNRC1 RGS2 RIOK1 SOX9 SRSF3 TDG THBD ZC3H12A ZFP36L1

Column: 41598_2023_38681_MOESM1_ESM.pdf-338-DOT1L
Caption: statistically significant increase of Myc in normal compared to tumour tissue (Supplementary file, Fig. **S1**)  Supplementary Information
Genes (11): CCDC9 CCN1 ELOA FHIP1B LRRC8A MAPK7 NUCLEOLIN PRMT2IP SAFB TAF13 ZBTB7B

Column: 41598_2023_38681_MOESM1_ESM.pdf-339-Unnamed_0
Caption: statistically significant increase of Myc in normal compared to tumour tissue (Supplementary file, Fig. **S1**)  Supplementary Information
Genes (21): BTBD19 C1orf216 CFHR4 CXCR2 DENND5A DNMT1 DPYSL2 FCRL1 GABRG3 KCTD5 MRC1 NRP2 OTUD3 POLD3 PRPS1 PYGL SELE SLC13A5 TNFSF18 WDR76 XIRP1

Column: 41598_2023_38681_MOESM1_ESM.pdf-339-GFOD2
Caption: statistically significant increase of Myc in normal compared to tumour tissue (Supplementary file, Fig. **S1**)  Supplementary Information
Genes (26): AREG ATXN7L3 CD14 CEACAM4 CLEC4D GFRAL HES1 KCTD10 KRT75 MMP10 MMP12 MX2 NOS2 PADI4 PDE4B PDGFB PLXND1 POLR2D S100A9 SERTAD2 SLC25A25 SRGN ST3GAL2 TNFSF11 TRIB1 ULBP2

Column: 41598_2023_38681_MOESM1_ESM.pdf-339-APOLD1
Caption: statistically significant increase of Myc in normal compared to tumour tissue (Supplementary file, Fig. **S1**)  Supplementary Information
Genes (25): ATOH1 BCL6 CIMAP1C CLEC4C CNR2 F13A1 FAM43A FCGR3B GNA12 HMX3 HTR6 IL1RN IL2RA MSH6 MYD88 P2RY8 PRXL2C PTBP1 RBMS1 REL RNF19B SCNN1G SPATA32 SSRP1 TFE3

Column: 41598_2023_38681_MOESM1_ESM.pdf-339-PHLDA1
Caption: statistically significant increase of Myc in normal compared to tumour tissue (Supplementary file, Fig. **S1**)  Supplementary Information
Genes (25): APOBEC3A BGN CCL7 CD209 CHD1 CNOT12 CYRIA ELF4 ETV3 HNRNPM IDI2 INS-IGF2 LHX8 LONRF3 MIDEAS OSM PLEKHG2 RASSF2 RELT RGS9 S1PR3 SCNN1B SEC23A SH2B3 SLFN11

Column: 41598_2023_38681_MOESM1_ESM.pdf-339-RARA
Caption: statistically significant increase of Myc in normal compared to tumour tissue (Supplementary file, Fig. **S1**)  Supplementary Information
Genes (26): ADAM17 ARHGAP17 ASAP1 CCL3 CEACAM3 CXCL3 DOT1L FILIP1L GMEB1 IL13 KIRREL1 LILRB2 LY6G6C MAFK MXD1 NFKB2 NIPAL4 OPN1LW PER2 RASSF3 S100A12 SAP130 SLC15A4 SLC6A5 TREML2 ZSWIM2

Column: 41598_2023_38681_MOESM1_ESM.pdf-339-DUSP5
Caption: statistically significant increase of Myc in normal compared to tumour tissue (Supplementary file, Fig. **S1**)  Supplementary Information
Genes (25): ADAM8 ADGRE3 ARL4C B3GNT5 CDC42EP4 CRISPLD2 EGR4 FAM110D GPR183 HSD3B1 INKA2 LILRA5 LINGO1 LIPN NAMPT OR5V1 PPP1R18 QTRT2 RASSF1 RND1 TET3 TMEM39A TRAF3 UGT1A7 ZNF597

Column: 41598_2023_38681_MOESM1_ESM.pdf-339-POLR3D
Caption: statistically significant increase of Myc in normal compared to tumour tissue (Supplementary file, Fig. **S1**)  Supplementary Information
Genes (25): ABL2 AKIRIN1 BICD1 CEBPD CR1 CXCR1 DEPP1 EHBP1L1 EIF4A3 EIF4G1 FADS1 FAM110C GUCY1A2 HDC HK3 IL1B IL4R MEDAG PAGE4 PANX1 PLEKHG5 RPH3A SCAF4 STEAP4 YY2

Column: 41598_2023_38681_MOESM1_ESM.pdf-339-SOX21
Caption: statistically significant increase of Myc in normal compared to tumour tissue (Supplementary file, Fig. **S1**)  Supplementary Information
Genes (24): ACTN3 ADGRG3 CCL3L1 CCL4L2 CCL8 CHIC2 CMIP CORO1C CSF2RB FCGR2A FFAR3 FPR2 GPR27 GPR3 LIF MAP7D1 MCTP1 MS4A1 MS4A6E NUP188 PER1 PLEKHM2 PTPRE SPZ1

Column: 41598_2023_38681_MOESM1_ESM.pdf-339-ERF
Caption: statistically significant increase of Myc in normal compared to tumour tissue (Supplementary file, Fig. **S1**)  Supplementary Information
Genes (26): AADACL4 ARHGAP27 BCL2A1 CAMK4 CD83 CEMIP2 CH25H CNOT9 CSF3 FHL2 GLT1D1 HCK IL10 IL13RA2 ITGA5 KIF3C MB21D2 MMP8 RRAD SELL SGK1 SSH1 TMPRSS4 TNFRSF10A WWTR1 ZNFX1

Column: 41598_2023_38681_MOESM1_ESM.pdf-339-TNFAIP1
Caption: statistically significant increase of Myc in normal compared to tumour tissue (Supplementary file, Fig. **S1**)  Supplementary Information
Genes (23): CASP5 CD300E CDKN1A DCLRE1B EGR1 FAM107A FAM53C FGF10 FPR1 LIPI MSN MTCP1 NFKBIZ OAS3 PLAUR PLEKHO2 SIGLECL1 SP110 TAC4 TFRC TRA2B TREM1 VSIR

Column: 41598_2023_38681_MOESM1_ESM.pdf-339-SPRY2
Caption: statistically significant increase of Myc in normal compared to tumour tissue (Supplementary file, Fig. **S1**)  Supplementary Information
Genes (25): ACSM4 BARD1 BCORL1 CDK2 CFHR1 CSRNP2 CXCL8 CYP2A6 CYP2W1 EGFLAM EMILIN2 IRS4 KLF16 NAB2 NLRP3 NUP58 PHLDA2 PXDC1 S100A7 S100A8 SIGLEC12 SKIL TNFRSF1B VEZT WEE1

Column: 41598_2023_38681_MOESM1_ESM.pdf-340-Unnamed_0
Caption: statistically significant increase of Myc in normal compared to tumour tissue (Supplementary file, Fig. **S1**)  Supplementary Information
Genes (26): ABCF1 AMPD2 ARID3B ATP8B2 CCL13 CDC42EP2 CHD4 CLSPN FCAR GBP1 GRM7 IL1R1 KERA MMP19 NFE2 NRP1 PREX1 PTPN1 RUBCNL SEC24D SIRPB2 SLC16A1 SST TGFB3 TRPC4 VSIG8

Column: 41598_2023_38681_MOESM1_ESM.pdf-340-SHC1
Caption: statistically significant increase of Myc in normal compared to tumour tissue (Supplementary file, Fig. **S1**)  Supplementary Information
Genes (26): ARHGEF2 CFAP45 CLASP1 CYP7A1 DUOXA1 EPB41L2 GRK5 HNRNPA1L2 IFFO2 INSL4 KCNA6 KDM3A MTA2 PHLDB1 PIEZO1 SCN3A SHISAL1 SLC10A1 SLC11A1 SMARCAL1 SPIDR SULT1B1 TGM3 TRIM6-TRIM34 TRIM9 UGT1A8

Column: 41598_2023_38681_MOESM1_ESM.pdf-340-ELMO1
Caption: statistically significant increase of Myc in normal compared to tumour tissue (Supplementary file, Fig. **S1**)  Supplementary Information
Genes (25): A2M AOAH CACNA2D1 CSF1R DDR2 EHD3 GNAI2 IFNA1 KALRN MAP3K8 MYOF PLEKHM1 PRAMEF14 RNF217 SAMD8 SBNO2 TLN1 TMEM184B TP53BP2 TUBA1A VSX2 WDFY2 ZCCHC24 ZFPM2 ZRANB3

Column: 41598_2023_38681_MOESM1_ESM.pdf-340-KDM5C
Caption: statistically significant increase of Myc in normal compared to tumour tissue (Supplementary file, Fig. **S1**)  Supplementary Information
Genes (27): ACTA1 ACTN1 ADORA2A BLK CAVIN4 CDC45 CHRM3 DACH2 DKC1 FBN1 FPR3 GNB1 IDH1 LRRC59 LUZP4 MLXIP MSRB3 NES P2RX1 PABPC3 POTEE PSMD11 SERPINB9 TCP11L1 TNFRSF13C TUBGCP3 TWIST2

Column: 41598_2023_38681_MOESM1_ESM.pdf-340-CD69
Caption: statistically significant increase of Myc in normal compared to tumour tissue (Supplementary file, Fig. **S1**)  Supplementary Information
Genes (25): APLNR C1S CCL4 CCN2 CD300LB CGAS CHN1 DDIT4 FBN2 FCER2 HNRNPR ITGB1BP2 KCNK3 LZTS1 MAP7D2 MT1X NFAM1 NRROS PCDHAC2 PHACTR1 SENP1 SUPT6H TRAM2 UBN1 ZEB2

Column: 41598_2023_38681_MOESM1_ESM.pdf-340-FOLR2
Caption: statistically significant increase of Myc in normal compared to tumour tissue (Supplementary file, Fig. **S1**)  Supplementary Information
Genes (26): ADAP2 ARFGEF3 ARID5B ASB10 C11orf24 CSF3R DAAM2 EHD4 ELL2 EPC1 FCN1 H3-5 ISY1 KCNJ8 LCP2 LRP1 MTF1 OSMR PRPF38A RAI14 SIRAL2 SKI SMAP2 STAB1 TAS2R40 UIMC1

Column: 41598_2023_38681_MOESM1_ESM.pdf-340-AFAP1
Caption: statistically significant increase of Myc in normal compared to tumour tissue (Supplementary file, Fig. **S1**)  Supplementary Information
Genes (25): ADGRE1 ARHGEF6 ARRB1 C5orf58 COL6A3 CRKL DCHS1 ELK3 FAM20A FAM219A GBX1 GNA15 GPATCH2 HCLS1 HELZ2 KHSRP MLKL PELO PPAN-P2RY11 RAB35 RRM2 SAMSN1 TSHZ3 TTYH2 UROC1

Column: 41598_2023_38681_MOESM1_ESM.pdf-340-RNASE2
Caption: statistically significant increase of Myc in normal compared to tumour tissue (Supplementary file, Fig. **S1**)  Supplementary Information
Genes (24): ADGRE2 ADPRH AJUBA CDV3 CHST11 DNAJB8 DYNC1I1 FIGLA FSTL3 FTO IRAK3 KCNJ5 KRT32 MAP4K4 MKNK1 PIP4K2A PLB1 RASIP1 RHO SERPINB2 SLC2A1 STK10 SULF1 VIM

Column: 41598_2023_38681_MOESM1_ESM.pdf-340-PLA2G2A
Caption: statistically significant increase of Myc in normal compared to tumour tissue (Supplementary file, Fig. **S1**)  Supplementary Information
Genes (25): CASP7 CCL21 CEBPB CENPI CFLAR CREG2 GABRP GORASP2 HNRNPF IL17RA IL7R INSIG2 KCTD20 KHNYN LAIR1 MAML1 MT1B NEMP2 PLEK RLF RNASE1 SCN9A SLC25A43 TBC1D25 USP37

Column: 41598_2023_38681_MOESM1_ESM.pdf-340-MOBKL2C
Caption: statistically significant increase of Myc in normal compared to tumour tissue (Supplementary file, Fig. **S1**)  Supplementary Information
Genes (26): ACTB ACVR1 ALOX15 ARHGAP23 ARL5B ARRDC3 CCL19 DLGAP5 EHD2 EPHB1 FES FUT4 IGSF21 KMT5A LAMC3 LRRC32 LRRFIP1 MMP25 MRTFA MYL5 NKX6-3 NUP62 RRP1B SH3BP5 ZFP69B ZNG1F

Column: 41598_2023_38681_MOESM1_ESM.pdf-340-VSTM1
Caption: statistically significant increase of Myc in normal compared to tumour tissue (Supplementary file, Fig. **S1**)  Supplementary Information
Genes (26): ADAM19 AHDC1 C3AR1 CCR7 CFH CLEC4A CXCR5 DCBLD1 GNA13 GPR176 GYPE HEATR1 HK1 IPMK MAPK6 MTHFD2 NONO RILPL2 SDE2 SF3B3 SLCO1B1 SMC1A SRL STING1 USP36 ZNF496

Column: 41598_2023_38681_MOESM1_ESM.pdf-341-Unnamed_0
Caption: statistically significant increase of Myc in normal compared to tumour tissue (Supplementary file, Fig. **S1**)  Supplementary Information
Genes (27): AGO3 ANKLE2 ATP2B4 C1QC C1orf198 CBX6 COTL1 DLX5 DNAH12 DSE HNRNPA3 JCAD LILRB1 LYN NNMT NPHS1 OR6C2 P2RY2 PAG1 PDIA5 PIAS4 SDC3 SMOX TOE1 VCL ZBTB2 ZNF281

Column: 41598_2023_38681_MOESM1_ESM.pdf-341-CHSY3
Caption: statistically significant increase of Myc in normal compared to tumour tissue (Supplementary file, Fig. **S1**)  Supplementary Information
Genes (26): ADAMTS7 ARHGEF19 C17orf107 CASP1 CREM DHX38 FAM216B GALC GMEB2 IL4I1 KLHL5 KPNA2 MEGF10 MPEG1 OLFML2B ORC1 PARVA PEAK1 RBM8A SIGLEC9 TBC1D10A TERF2 TGFB1 TNFSF13B TRIP12 WDR26

Column: 41598_2023_38681_MOESM1_ESM.pdf-341-SFRS4
Caption: statistically significant increase of Myc in normal compared to tumour tissue (Supplementary file, Fig. **S1**)  Supplementary Information
Genes (26): CATSPERB CCL23 CCR1 CD53 CD80 EEIG2 GBGT1 H2BC13 HNRNPH1 HSPA14 IL24 ITPKB MNDA MPO MSL1 MTERF4 PHF19 R3HDM1 SH3PXD2B SMTN SPARC TEAD4 TMCO5A TMEM185B TTLL4 TYMS

Column: 41598_2023_38681_MOESM1_ESM.pdf-341-TNC
Caption: statistically significant increase of Myc in normal compared to tumour tissue (Supplementary file, Fig. **S1**)  Supplementary Information
Genes (26): ADCY3 ARHGDIB BAZ2A BHLHE41 C19orf38 C1R CD300C CLC CMKLR1 DHH EGLN3 FCGR2C GPLD1 GPR161 GRXCR2 IFNA6 ITGAM JAG1 MS4A4A MYH2 UBL4B UGGT1 VMP1 WDR33 WDR47 YEATS2

Column: 41598_2023_38681_MOESM1_ESM.pdf-341-ADAMTS2
Caption: statistically significant increase of Myc in normal compared to tumour tissue (Supplementary file, Fig. **S1**)  Supplementary Information
Genes (26): ARPC2 BEST1 CDH11 CDKN2B CFHR2 CFP CSF1 DRD3 EOGT F9 H6PD IER2 IFNAR2 KIF23 KLK7 LHFPL2 PRC1 PRIMA1 PUS7 RBM15 RBM28 S1PR3 SIGLEC5 TNP1 TPM4 ZNF641

Column: 41598_2023_38681_MOESM1_ESM.pdf-341-VSIG4
Caption: statistically significant increase of Myc in normal compared to tumour tissue (Supplementary file, Fig. **S1**)  Supplementary Information
Genes (27): ARHGAP11B BMP2K CD93 CFHR5 DNAI2 ESPL1 FOXJ2 GLI3 MAPRE1 MC2R MYOCD NDNF NPPA PMP22 POLE2 POTEM RBMXL1 RNASEH1 SNX32 SUN2 TBC1D2B TCF7L1 TMEM255B TRPV2 TXLNG USP18 ZBTB46

Column: 41598_2023_38681_MOESM1_ESM.pdf-341-PCDHB3
Caption: statistically significant increase of Myc in normal compared to tumour tissue (Supplementary file, Fig. **S1**)  Supplementary Information
Genes (26): CD276 CHD8 CPSF7 DIAPH2 EIF2AK3 FGD5 HDLBP KLF2 LRFN1 MEF2D MGAT2 NCF2 NCOR2 NXPE3 NYNRIN OR13J1 PDE2A PDK1 PIEZO2 RASGRP2 RPS6KC1 RTL6 SH3PXD2A SIRPB1 TANC2 TINF2

Column: 41598_2023_38681_MOESM1_ESM.pdf-341-DENND3
Caption: statistically significant increase of Myc in normal compared to tumour tissue (Supplementary file, Fig. **S1**)  Supplementary Information
Genes (24): ABL1 ATF7 BIRC3 CBFA2T3 CHFR COL15A1 DISC1 DRGX ETV6 LAMA1 MCM3AP MFGE8 PLEKHG1 PPM1F RASD1 SART3 SIGLEC10 STX11 TAS2R31 TASL TECPR1 THOC5 YWHAG ZSWIM4

Column: 41598_2023_38681_MOESM1_ESM.pdf-341-RAD51L3
Caption: statistically significant increase of Myc in normal compared to tumour tissue (Supplementary file, Fig. **S1**)  Supplementary Information
Genes (26): ACBD3 ARID3C CCDC116 CD163 CIC DBH DNAJC18 FBLIM1 MTNR1B MYH9 NDST2 NOS3 NRBP1 OR1L6 PAMR1 PCDH12 PDGFRB PIK3R1 PSMD1 RASGRP4 RBM17 SLC7A1 SPRED3 STAT4 TEKTL1 TNFAIP2

Column: 41598_2023_38681_MOESM1_ESM.pdf-341-YARS
Caption: statistically significant increase of Myc in normal compared to tumour tissue (Supplementary file, Fig. **S1**)  Supplementary Information
Genes (25): ATF2 CALHM5 CAVIN1 CD4 CD86 CTXN2 EIF4H EPAS1 ERC1 FBXO42 FCHSD2 LILRA1 LMCD1 MATN1 OR4N4 PASK PDCD1LG2 PLBD2 SLIT3 TBXAS1 TRIM6 UCK2 UGDH VGLL3 ZNF423

Column: 41598_2023_38681_MOESM1_ESM.pdf-341-COL12A1
Caption: statistically significant increase of Myc in normal compared to tumour tissue (Supplementary file, Fig. **S1**)  Supplementary Information
Genes (26): AGFG1 CASP10 GLIPR2 GPR84 IRF9 KIAA1210 LMNB1 MCEMP1 MYLK MYO1F OR2W3 PCDHGB6 PDYN RRM2 SCD SERPINE2 SKOR1 SLC24A4 SLC2A6 SLCO2B1 SP100 SYNJ2 TANGO6 TRAF1 TRIM5 UBC

Column: 41598_2023_38681_MOESM1_ESM.pdf-342-Unnamed_0
Caption: statistically significant increase of Myc in normal compared to tumour tissue (Supplementary file, Fig. **S1**)  Supplementary Information
Genes (23): APOL3 BCL2A1 CCR8 CLEC4D CRISPLD2 CRLF3 DCLRE1B DCTN1 DYSF FYN IL13RA2 INPP5D LIPN MAP7D1 OR5V1 PDE4B RNF122 S100A7 SELL SLC6A5 TRAF3 TREM1 UGT1A7

Column: 41598_2023_38681_MOESM1_ESM.pdf-342-LOC100130331
Caption: statistically significant increase of Myc in normal compared to tumour tissue (Supplementary file, Fig. **S1**)  Supplementary Information
Genes (24): ABL2 ATP10A CASP5 CSRNP2 CXCL2 CXCR1 FOSB FRZB FSCN1 FUS GAL3ST4 IL10 JOSD1 MYADM NOP56 PLEKHG5 PML RND1 RXFP2 SCNN1B TAC4 TAF5L TDG VSIR

Column: 41598_2023_38681_MOESM1_ESM.pdf-342-TMEM154
Caption: statistically significant increase of Myc in normal compared to tumour tissue (Supplementary file, Fig. **S1**)  Supplementary Information
Genes (26): ACSM4 ADGRA2 AMMECR1L BCORL1 CCL8 CCNL1 CD300E CDC42SE1 CSGALNACT2 DDX5 DNAJB5 ELK4 EMILIN2 FADS1 FMO3 GGCX LDLRAD3 PLD5 PLK3 PRKCB SEMA4C SPZ1 SRF STIL TNFRSF1B ZYX

Column: 41598_2023_38681_MOESM1_ESM.pdf-342-SLC1A4
Caption: statistically significant increase of Myc in normal compared to tumour tissue (Supplementary file, Fig. **S1**)  Supplementary Information
Genes (27): ADGRG3 CCL3L1 CEMIP2 CNOT12 CORO1C CSF3 CXCL8 DPYSL2 EML1 EML3 HSPG2 ITPRIPL1 LGI2 LTB4R2 LYPD5 MMP8 MRC1 MTCP1 OTUD3 P2RY8 PAGE4 PDE3A SGK1 SLC35G2 THBD TUBB6 WDR76

Column: 41598_2023_38681_MOESM1_ESM.pdf-342-LOC643837
Caption: statistically significant increase of Myc in normal compared to tumour tissue (Supplementary file, Fig. **S1**)  Supplementary Information
Genes (25): ALS2 CCL4L2 CD83 CDC6 CEACAM4 COL4A2 DENND5A FGF10 FLNA FPR1 GFRAL HPS3 LMNA MARVELD1 NDEL1 PLAUR PLXND1 PRDM13 PRTN3 RXFP1 SAP130 SH2B3 SLC25A25 STK40 WWTR1

Column: 41598_2023_38681_MOESM1_ESM.pdf-342-SAMHD1
Caption: statistically significant increase of Myc in normal compared to tumour tissue (Supplementary file, Fig. **S1**)  Supplementary Information
Genes (26): ADH1A ARHGAP27 CDC42EP3 CFHR1 CIMAP1C CLEC4C CNR2 CXCR2 DUSP14 F13B FKBP10 IL2RA IRS4 JDP2 MMP12 MSN PHC2 PHF13 PLEKHO2 PPP1R18 RBM12 SHROOM4 SNAI1 SUPT7L ZFX ZSWIM2

Column: 41598_2023_38681_MOESM1_ESM.pdf-342-TRIM47
Caption: statistically significant increase of Myc in normal compared to tumour tissue (Supplementary file, Fig. **S1**)  Supplementary Information
Genes (24): C5AR1 CCL7 FAM53C FCRL1 HMX3 HNRNPM JAML KCTD10 LILRA5 NECAP2 NRP2 PCDHGC3 PPP1R15A PRMT2IP QSOX2 RASSF2 RGS2 RGS9 RUFY4 S100A8 SDS SELE SKIL TMEM109

Column: 41598_2023_38681_MOESM1_ESM.pdf-342-TACC3
Caption: statistically significant increase of Myc in normal compared to tumour tissue (Supplementary file, Fig. **S1**)  Supplementary Information
Genes (26): BARD1 BCL3 CBLB CLEC2B CYP2W1 DAPP1 EGFLAM EHBP1L1 EIF4A1 EPHA2 F13A1 IFNA13 ITLN2 LCP1 LY6G6C METAP2 MMP10 NIPAL4 NLRC4 PADI4 PER2 RELT SERPINB8 ST3GAL2 TNFSF18 YY2

Column: 41598_2023_38681_MOESM1_ESM.pdf-342-PKD1L1
Caption: statistically significant increase of Myc in normal compared to tumour tissue (Supplementary file, Fig. **S1**)  Supplementary Information
Genes (25): ARL4C ATOH1 BCL9L C1orf216 CCL11 CKAP4 CPB2 EGR4 FAM110D FCGR3B HAL HTR6 IL1RN ITPKC KCTD5 KRT75 MS4A6A MS4A6E MYO1G PIP5K1A PPBP RASSF3 S100A9 SLC13A5 TNFRSF1A

Column: 41598_2023_38681_MOESM1_ESM.pdf-342-CYFIP1
Caption: statistically significant increase of Myc in normal compared to tumour tissue (Supplementary file, Fig. **S1**)  Supplementary Information
Genes (25): AADACL4 APOBEC3A ARID5A CD209 EIF4G1 ETV3 F2R GATA6 GNA12 GPR27 HK3 KCMF1 LHX8 MAP2K3 MMP14 MSANTD3 MX2 OR13G1 OSM PLEKHM2 QTRT2 SAP30 SEMA4B SERTAD2 THRAP3

Column: 41598_2023_38681_MOESM1_ESM.pdf-342-DAXX
Caption: statistically significant increase of Myc in normal compared to tumour tissue (Supplementary file, Fig. **S1**)  Supplementary Information
Genes (25): ABCB6 ACKR5 ACTN3 AOC3 CCL3 CFHR4 CNOT9 CYBB DLC1 FCGR2A GJD3 GMEB1 KDM5B KIRREL1 LIPI MEDAG MTHFR NFKBID NUP188 ODF2 OPN1LW PLK2 SFPQ TFE3 TREML2

Column: 41598_2023_38681_MOESM1_ESM.pdf-343-Unnamed_0
Caption: statistically significant increase of Myc in normal compared to tumour tissue (Supplementary file, Fig. **S1**)  Supplementary Information
Genes (26): A2M ADAM19 ADGRE2 BCL6B CCL13 CYP2A6 ELF4 EPHB1 GTPBP4 HIVEP1 INSL4 KCNA6 KDM3A MAP7D2 NFKB1 PREX1 PSMD11 RELB RNF19B SCN3A SERPINB9 SLC10A1 STK10 UGT1A8 VSTM1 VSX2

Column: 41598_2023_38681_MOESM1_ESM.pdf-343-BGN
Caption: statistically significant increase of Myc in normal compared to tumour tissue (Supplementary file, Fig. **S1**)  Supplementary Information
Genes (25): AOAH ARHGEF2 ASAP1 ATP8B2 BLK BTBD19 CACNA2D1 CCL21 EHD4 FPR3 FRMD6 GNAI2 HNRNPR IFNA1 ISG20L2 OAS3 PCDHAC2 PELI1 PHACTR1 RRP1B SHC1 STING1 TUBA1A ZBED4 ZRANB3

Column: 41598_2023_38681_MOESM1_ESM.pdf-343-CEACAM3
Caption: statistically significant increase of Myc in normal compared to tumour tissue (Supplementary file, Fig. **S1**)  Supplementary Information
Genes (26): CAVIN4 CCL19 CHRM3 DAAM2 ELMO1 FCN1 FRMD8 IL7R KCNK3 MSRB3 NOS2 P2RX1 POTEE RUBCNL SEC23A SIGLEC12 SMC1A SOX21 SRSF2 TAS2R40 TET3 TNFRSF13C TP53BP2 TUBGCP3 UIMC1 VEZT

Column: 41598_2023_38681_MOESM1_ESM.pdf-343-EMR3
Caption: statistically significant increase of Myc in normal compared to tumour tissue (Supplementary file, Fig. **S1**)  Supplementary Information
Genes (24): ADGRE1 ADORA2A BICD1 BYSL CCL4 CGAS CHN1 CRKL CYP7A1 DDIT4 FCER2 FILIP1L HCLS1 KDM5C LRRFIP1 MMP19 MSH6 POLD3 PRPS1 RARA RIPK1 TRIM6-TRIM34 TTYH2 ZEB2

Column: 41598_2023_38681_MOESM1_ESM.pdf-343-CR1
Caption: statistically significant increase of Myc in normal compared to tumour tissue (Supplementary file, Fig. **S1**)  Supplementary Information
Genes (26): ARFGEF3 ASB10 CCN2 CD14 CD69 CREG2 CSF3R DCUN1D3 EHD3 FAM219A FFAR3 GYPE INS-IGF2 LINGO1 MAP4K4 MKNK1 NFAM1 NR4A1 PIP4K2A SHISAL1 SKI SMAP2 TSHZ3 VIM VSIG8 ZCCHC24

Column: 41598_2023_38681_MOESM1_ESM.pdf-343-MS4A1
Caption: statistically significant increase of Myc in normal compared to tumour tissue (Supplementary file, Fig. **S1**)  Supplementary Information
Genes (27): ACVR1 ARHGEF6 ARRB1 C5orf58 CSNK1E ELK3 ERF FOLR2 GNA15 HNRNPA1L2 IL13 JMJD6 KCNJ5 KCTD20 KHNYN MLXIP MYD88 PLB1 PLEK POLR3D RPH3A SPATA32 STAB1 TBC1D25 TGM3 TNFRSF10D ZNFX1

Column: 41598_2023_38681_MOESM1_ESM.pdf-343-SSH1
Caption: statistically significant increase of Myc in normal compared to tumour tissue (Supplementary file, Fig. **S1**)  Supplementary Information
Genes (26): ADPRH AFAP1 CEBPB DLGAP5 FIGLA GORASP2 GPR176 HELZ2 HSD3B1 IRAK3 ISY1 KHSRP LILRB2 NFKBIZ NRROS PLEKHM1 SBNO2 SLC15A4 SPRY4 SRL SULF1 TLNRD1 TNFAIP1 TRPC4 WDFY2 ZNG1F

Column: 41598_2023_38681_MOESM1_ESM.pdf-343-SP110
Caption: statistically significant increase of Myc in normal compared to tumour tissue (Supplementary file, Fig. **S1**)  Supplementary Information
Genes (27): ACTA1 ACTB ADAM8 AHDC1 ALOX15 ARRDC3 CCR7 CDV3 CENPI DKC1 EHD2 GFOD2 GUCY1A2 IDH1 IL17RA KERA KRT32 MAML1 MCTP1 NES NLRP3 RNASE2 SAMSN1 SIRPB2 SLC11A1 SPEN ZNF597
